Paper: PMC4294658
Gene lists read by software from the paper's tables and supplementary files (Rummagene). Names were converted to human gene symbols, whatever the organism studied; row order is not kept.

Column: pone.0116032.s011.docx-0-Gene
Caption: designed primers recognizing exons downstream of TI to detect native CLYBL and PPP1R12C transcripts (**S2 Table**)  Primers used in qRT-PCR analysis of AAVS1 and CLYBL local gene expression.(DOCX)  Click here for additional data file
Genes (19): ACTB, CLYBL, DNAAF3, EPS8L1, GP6, HSPBP1, NLRP2, NLRP7, PCCA, PPP1R12C, PPP6R1, PTPRH, SYT5, TM9SF2, TMEM86B, TNNI3, TNNT1, ZIC2, ZIC5
